Source: Rummagene, which extracts columns of genes from supplementary tables. Genes are given as human symbols even where the study used another organism, and not in the table's order.

Genes (50): ABHD4, ADAM33, ADAMTS13, ADGRB1, ADGRG2, B4GALNT4, BMP7, CDH23, CDH4, CEP44, CHRNA3, COL22A1, COL23A1, COL6A1, COL6A2, COL9A2, COL9A3, DMBX1, DNM1, DNM3, FGFR3, FRMD4A, HSF4, ID2, IGFBP5, INSIG1, KCNMA1, LAMA5, LCNL1, LRATD1, MATCAP1, MLLT6, MTCL3, MVD, NPEPL1, PTPRT, RAB11FIP2, RASGEF1B, RASSF7, REC8, SCTR, SEMA6C, SHC2, SSTR1, STMN3, STX16, TARBP1, THOC5, TMEM240, ZNF251
Column: 13073_2026_1814_MOESM3_ESM.xlsx-Robust_NMF_Programs-CPC_04_rank2-12_run7_4; 13073_2026_1814_MOESM3_ESM.xlsx-Remaining_Robust_NMFs-CPC_04_rank2-12_run7_4

Genes (50): ACTN1, ANXA2, ANXA5, ARID5B, ATF3, BAG3, CAPN2, CCN1, CCN2, CORO1C, CSGALNACT2, CSRNP1, CSRP1, CTHRC1, CXCL14, DSP, ERRFI1, ETS2, FOSL2, GADD45A, GADD45B, GPNMB, HERC3, HES1, IER3, ITGAV, KCTD11, KIAA1217, KLF10, KLF6, MAFF, MAP3K8, NAB2, NABP1, NFKB2, PFKP, PHLDA1, PIM3, PLK3, PMAIP1, PPP1R3B, RND3, S100A10, THOC6, TIMP1, TNFRSF12A, TPM1, TUFT1, UAP1, ZNF331
Column: 13073_2026_1814_MOESM3_ESM.xlsx-Robust_NMF_Programs-CPC_04_rank2-12_run8_1

Genes (49): ACSS1, AHCYL2, AIFM3, APOD, ATP13A4, C6orf118, CFAP157, CFAP43, CFAP44, CFB, CIMAP1B, COL9A1, CP, DNAAF1, EFHC1, ENPP2, FAM221A, FANK1, FOLR1, FRZB, FXYD1, GALNT11, IGFBP7, MAPK10, MAPK15, MFRP, MICAL2, NWD1, PDK4, PLPP5, PPP1R1B, PRKG1, RSPH1, SFRP1, SLC13A4, SLC16A12, SLC39A12, SLC47A2, SLC5A5, SPAG8, SPMIP6, STRIP2, SULF1, SYNE1, TRMT9B, TTLL9, TTR, VWA3A, ZFP36
Column: 13073_2026_1814_MOESM3_ESM.xlsx-Robust_NMF_Programs-CPC_04_rank2-12_run9_1

Genes (50): BUB1, CDC20, CDC25B, CDCA8, CDK1, CENPE, CENPF, CENPI, CENPU, CEP135, CEP55, DLGAP5, ESPL1, FOXM1, GINS1, H1-2, H1-3, H1-4, H1-5, HELLS, HJURP, HMGB2, INCENP, IQGAP3, KIF11, KIF20B, KIF2C, KPNA2, LMNB1, MKI67, MYBL2, NCAPG, NDC80, NDE1, NEK2, NUF2, NUSAP1, PLK1, PSRC1, RRM2, SMC4, SPAG5, SPC24, SPC25, STIL, TACC3, TOP2A, TPX2, UBE2C, ZWINT
Column: 13073_2026_1814_MOESM3_ESM.xlsx-Robust_NMF_Programs-CPC_04_rank2-12_run10_1

Genes (50): ADAMTS1, BTAF1, CALCB, CCN1, CDH4, CHODL, CNN2, CPXM2, CRABP2, DUSP1, EGR1, EGR3, F3, FAT1, FOS, FOSB, GBP1, GEM, HERPUD1, HMGCS1, IDI1, IER2, INSIG1, JUN, JUNB, JUND, KLF6, MAT2A, MCL1, NEU1, NKAIN4, NPNT, NR4A1, NR4A2, NR4A3, PEG3, PKDCC, POLR2A, PRMT9, RCAN1, RGS16, RGS2, RPE65, SDF2L1, SELENOK, SLC20A1, SLC8A1, TOB1, VCAN, ZDBF2
Column: 13073_2026_1814_MOESM3_ESM.xlsx-Robust_NMF_Programs-CPC_04_rank2-12_run10_3

Genes (50): ANKRD28, BST2, CA2, CCDC194, CMPK2, CPLX3, CXorf38, DDX60, EIF2AK2, FAM13A, H2BC21, HELZ2, HERC5, HERC6, IFI35, IFI6, IFIH1, IFIT1, IFIT3, IFIT5, IFITM1, IFITM3, IRF7, ISG15, ITPR1, KAT2B, LRATD1, LRRN3, LY6E, MX1, NLRC5, OAS1, OAS2, OAS3, PARP10, RAB11FIP2, RASGEF1B, RNF213, RSAD2, SCIN, SHFL, SOSTDC1, SP110, SPTLC3, SSTR1, STAT1, SYTL5, TAP1, TPD52L1, ZNF185
Column: 13073_2026_1814_MOESM3_ESM.xlsx-Robust_NMF_Programs-CPC_04_rank2-12_run12_5

Genes (50): ADAP2, APOE, ARHGAP4, C1QA, C1QB, C1QC, C3, CD14, CD163, CD68, CD74, CD83, CSF1R, CTSB, CTSZ, CYBA, CYBB, CYTH4, ELL2, F13A1, FCER1G, FCGBP, FCGRT, FGD2, FGL2, GNB4, HCLS1, IL1RN, KCTD12, LAPTM5, LCP1, MAF, MS4A6A, MS4A7, MSR1, NCF4, RGS1, RNASE1, SAT1, SELENOP, SERPINB9, SIRPA, SLC1A3, SLCO2B1, SPI1, SPP1, SRGN, STAB1, TRIM26, TRPM2
Column: 13073_2026_1814_MOESM3_ESM.xlsx-Robust_NMF_Programs-CPC_04_rank2-12_run12_6

Genes (50): APP, ATP5F1E, ATP5ME, AURKAIP1, BSG, CD63, CRABP2, DRAP1, EEF2, ENO1, GSTP1, H3-3A, HNRNPA0, HSP90AB1, IGFBP2, IGFBP5, ITM2B, ITM2C, LAPTM4B, LDHB, MARCKSL1, MT-ATP6, MT-CO2, MT-CO3, MT-CYB, MT-ND1, MT-ND3, MT-ND4, MT-ND4L, MT-ND5, MT-ND6, NDUFB7, NDUFB9, PCSK1N, PFDN2, PGD, PGRMC1, POLR2L, PRDX2, PSMA7, RNF187, ROMO1, SDC2, SDC4, SERF2, SOD1, TMSB10, TMSB4X, TTR, UQCRB
Column: 13073_2026_1814_MOESM3_ESM.xlsx-Robust_NMF_Programs-CPC_05_p_rank2-12_run4_2

Genes (50): ARHGAP10, CALD1, CCDC102B, COL16A1, COL1A1, COL1A2, COL3A1, COL4A1, COL4A2, COL6A3, DCN, DLC1, EGFL7, ENPEP, F3, FBN1, FN1, FOSB, GSN, HEYL, ITGA10, ITGA11, JAG1, KLF9, LAMA4, LAMC3, MGP, NFASC, NID1, NOTCH3, NRARP, PEAR1, PHLDA1, PHLDB2, PLXDC1, PRKG1, PTH1R, PTN, RBPMS, RGS5, S1PR3, SETBP1, SLC38A2, SPARC, TAGLN, TBX2, TNS2, TSC22D3, UACA, ZBTB16
Column: 13073_2026_1814_MOESM3_ESM.xlsx-Robust_NMF_Programs-CPC_05_p_rank2-12_run7_3; 13073_2026_1814_MOESM3_ESM.xlsx-Remaining_Robust_NMFs-CPC_05_p_rank2-12_run7_3

Genes (50): ADAP2, ALOX5, ARHGAP4, C3, CD163, CD74, CIMAP1B, CSF1R, CSF2RA, CTSB, CXCR4, CYTH4, DOCK2, DPYD, FCGRT, FGD2, FGD3, FGL2, FMN1, FMNL1, HCLS1, IFI30, IL10RA, LAPTM5, MAF, MAFB, MS4A6A, MS4A7, MSR1, PARVG, PFKFB3, PLAUR, RGS1, RHBDF2, RIN3, RNASE1, SAT1, SCO2, SH3TC1, SLA, SLC11A1, SLCO2B1, SPI1, SPP1, SRGN, STAB1, THEMIS2, TXNIP, TYMP, ZFP36
Column: 13073_2026_1814_MOESM3_ESM.xlsx-Robust_NMF_Programs-CPC_05_p_rank2-12_run8_5

Genes (50): AURKB, C21orf58, CCDC150, CCDC18, CDC25B, CDK1, CENPE, CENPF, CENPI, CENPU, CEP135, CHTF18, CKAP2, DBF4B, DIAPH3, ECT2, FANCA, FANCI, HELLS, INCENP, IQGAP3, KIF11, KIF18B, KIF20B, KIF22, KIF23, KIF2C, KNSTRN, MKI67, MXD3, NCAPG, NUF2, NUSAP1, PRC1, PSRC1, RAD54B, RAD54L, RECQL4, RFC3, RRM2, SGO2, SMC4, SPAG5, TACC3, TONSL, TOP2A, TPX2, UBE2C, UBE2T, ZWINT
Column: 13073_2026_1814_MOESM3_ESM.xlsx-Robust_NMF_Programs-CPC_05_p_rank2-12_run9_4

Genes (50): ABCC5, ADAM28, BPIFB4, BST2, CAPN13, CMPK2, COL17A1, CSF1, DDX60, DDX60L, EPSTI1, GBP1, HELZ2, HERC5, HERC6, IFI44, IFI44L, IFIH1, IFIT1, IFIT2, IFIT3, IRF7, LOXL1, MIOS, MX1, NLRC5, OAS1, OAS2, OAS3, PARP10, PARP12, PARP14, PARP9, PLCE1, PLEKHH1, PLSCR1, PTK2B, RIGI, RNF213, RSAD2, RUFY4, SAMHD1, SP100, SP110, STAT1, STAT2, TAP1, TPD52L1, UBA7, XAF1
Column: 13073_2026_1814_MOESM3_ESM.xlsx-Robust_NMF_Programs-CPC_05_p_rank2-12_run10_1

Genes (50): ADGRB1, ADGRB2, AGRN, ASPNAT, CDH23, CELF3, CEP44, COL21A1, COL22A1, COL2A1, COL9A2, COL9A3, DGKB, DMBX1, DPYSL4, EMX2, FGFR2, FGFR3, FKBP10, GABRE, GLI3, GNL3, GPC2, HAGHL, HTR2C, ID2, ITGB8, KCNH5, KCNJ13, KIF5C, LAMA5, LGI1, LTK, MAPK15, MCM7, NRBP2, OBSCN, OTX2, PDE5A, PDLIM7, PIDD1, RHPN1, SAMD11, SHC1, SLC35F5, SLC38A11, SLC8A1, SULF1, TRPM3, ZFYVE16
Column: 13073_2026_1814_MOESM3_ESM.xlsx-Robust_NMF_Programs-CPC_05_p_rank2-12_run10_6; 13073_2026_1814_MOESM3_ESM.xlsx-Remaining_Robust_NMFs-CPC_05_p_rank2-12_run10_6

Genes (50): ACADVL, ACAP3, ACOT11, ANXA6, BAG3, CLCN2, COL23A1, COL4A5, DDX3Y, DNAJB1, EGR1, EIF2D, FAM50A, FKBP10, FOS, HMGCS1, HSP90AA1, HSP90B1, HSPA1B, HSPA5, HSPA6, HSPA8, HSPB1, HSPE1, HSPH1, INF2, INSIG1, ITGB8, KCP, KDM5D, LAG3, LAMB1, MCL1, MED12L, NR4A1, OBSCN, ODC1, PNN, PPP1R12C, PPP1R15A, PROM1, PXDN, REC8, RGS2, SERPINH1, SLC5A6, SULF1, USP9Y, UTY, ZFAND2A
Column: 13073_2026_1814_MOESM3_ESM.xlsx-Robust_NMF_Programs-CPC_05_p_rank2-12_run11_8

Genes (49): ABCA4, ABLIM1, ABR, ADRA2C, BCL6, BEST1, CGN, CHRNA3, COL25A1, CRX, DAAM1, DHRS3, EGLN3, FBXO32, FNDC5, GALNT10, GNB3, GPR137C, GPR155, HIF3A, INPP5K, IQSEC3, ITGAV, KCNMA1, LCNL1, MFAP3L, MFRP, MOSPD1, MYRF, NWD1, OLAH, PCARE, PIM1, PTGDS, RYR3, SERPINF2, SGK1, SHB, SLC1A7, SLC24A4, SLC4A5, SLCO1A2, SORBS2, SPON2, SYTL4, TGFBI, TMEM72, WNK4, ZC3H7A
Column: 13073_2026_1814_MOESM3_ESM.xlsx-Robust_NMF_Programs-CPC_05_p_rank2-12_run12_4; 13073_2026_1814_MOESM3_ESM.xlsx-Remaining_Robust_NMFs-CPC_05_p_rank2-12_run12_4

Genes (50): ABCC5, ACSS1, ADAM28, ADRA2A, ADTRP, ATRNL1, BGN, BPIFB4, CAPN13, CAPN2, CCKAR, CDKN2B, CHI3L1, COL15A1, CP, CRYAB, CSF1, CSGALNACT2, DYNC1I1, EFEMP1, ELN, ERRFI1, EZR, FOSL2, FYB2, GDPD2, GPNMB, IFRD1, IGFBP7, ITGB4, LOXL1, MAFK, MAP3K8, MICALL2, MIOS, MYOF, NRP2, PLCE1, PTK2B, RAMP1, ROR1, SGK1, SLC26A7, SOD2, SPOCD1, SPON2, TMEM176B, TPD52L1, TPM1, TRMT9B
Column: 13073_2026_1814_MOESM3_ESM.xlsx-Robust_NMF_Programs-CPC_05_p_rank2-12_run12_10; 13073_2026_1814_MOESM3_ESM.xlsx-Remaining_Robust_NMFs-CPC_05_p_rank2-12_run12_10

Genes (50): ACOX3, CBX4, CCDC146, CDCA7, CFAP43, CFAP44, CFAP46, CNTRL, CROCC, CSGALNACT2, CSRNP3, DAPK1, DNAH7, DNAJB4, EGR1, FAM13A, FOS, FYB2, GZF1, HELLS, HERC6, ID2, IFI44, IFI44L, IFT38, JDP2, KLHDC2, LGI1, MAP3K8, MCF2L, MEIS1, MX1, OTX2, PDZRN3, PPARGC1A, RIGI, RNF213, SAMD11, SLC38A11, SMAD6, SORBS2, STAT1, TEKT2, TPD52L1, TRPM3, TSGA10, TTLL5, XAF1, ZFYVE16, ZIC5
Column: 13073_2026_1814_MOESM3_ESM.xlsx-Robust_NMF_Programs-CPC_05_r_rank2-12_run5_3; 13073_2026_1814_MOESM3_ESM.xlsx-Remaining_Robust_NMFs-CPC_05_r_rank2-12_run5_3

Genes (50): A2M, ABCA1, ACOX3, ADAM28, ASIC3, ATRNL1, BCL6, BLACAT1, BPIFB4, C14orf180, CAPN13, CCKAR, CD46, CDCA7, CENPO, CHI3L1, CIMAP1B, COL17A1, CP, CSGALNACT2, DENND2B, FAM20A, FAM20C, FRMPD3, GSDMC, HR, ITGB4, KLHDC2, LOXL1, MAP3K3, MAP3K8, MINAR1, MX1, MYBPH, NRP1, NRP2, PRSS12, RNF213, SCARA3, SLC16A12, SLC1A7, SLC26A7, SP110, TGFB3, TGFBI, TOB1, TPD52L1, TRIM22, TUBA4A, TYMP
Column: 13073_2026_1814_MOESM3_ESM.xlsx-Robust_NMF_Programs-CPC_05_r_rank2-12_run7_3; 13073_2026_1814_MOESM3_ESM.xlsx-Remaining_Robust_NMFs-CPC_05_r_rank2-12_run7_3

Genes (50): AEBP1, ANKRD13A, ARC, ARHGAP29, ATP11A, ATP6V0A1, AXL, CLCF1, CORO1A, DGKD, DOT1L, ERCC1, ERRFI1, ETS1, EYA4, F3, FAM110B, FAT1, FGFR1, FLNC, FOSL1, GCLC, GPAT3, ITPKC, KDM6B, LMNA, MAN2A1, MAP2K3, MAPKBP1, MYOF, NABP1, PFKP, RABGEF1, RUNX1, SH2D5, SLC30A10, SLC4A7, SLC7A5, SMAD3, SMS, SPNS2, SPSB1, STX1A, STX1B, TNFRSF1A, TRIM9, UAP1, UGDH, VASP, VMP1
Column: 13073_2026_1814_MOESM3_ESM.xlsx-Robust_NMF_Programs-CPC_05_r_rank2-12_run8_2; 13073_2026_1814_MOESM3_ESM.xlsx-Remaining_Robust_NMFs-CPC_05_r_rank2-12_run8_2

Genes (50): C11orf96, C1QB, C1QC, C3, CD14, CD74, CLEC7A, CTSZ, CXCR4, CYTH4, FCER1G, FCGBP, FTL, HBA2, HBB, HCLS1, IFI16, IL1RN, ITGAX, KLF2, LAIR1, LAPTM5, LYZ, MT-ATP6, MT-CO2, MT-CO3, MT-CYB, MT-ND1, MT-ND2, MT-ND3, MT-ND4, MT-ND4L, MT-ND5, MT-ND6, OLR1, OSM, PLEK, RGS1, S100A9, SAAL1, SDS, SLA, SLC2A3, SPI1, SPP1, SRGN, THBS1, TMSB4X, TRIM58, TYROBP
Column: 13073_2026_1814_MOESM3_ESM.xlsx-Robust_NMF_Programs-CPC_05_r_rank2-12_run9_1

Genes (50): ADAM33, AFF1, ATF3, ATP10D, BCOR, BTG2, CLYBL, COL15A1, COL9A2, CPEB2, FAM221A, FGFR2, FGFR3, FKBP10, FOSL2, FRMD4B, GLI3, GPCPD1, HES4, ITPKB, KLF9, LEF1, LETM2, LGI1, LONRF2, MFSD2A, MID1, NFKBID, NR4A1, NR4A2, NR4A3, NRP1, PDE5A, PDGFRA, PER1, PLK2, PRMT9, RCAN1, RNF122, RNF8, SAMD11, SAMD5, SLC16A9, SLC38A11, SLIT2, TRPM3, ZIC2, ZIC5, ZNF331, ZNF521
Column: 13073_2026_1814_MOESM3_ESM.xlsx-Robust_NMF_Programs-CPC_05_r_rank2-12_run9_2; 13073_2026_1814_MOESM3_ESM.xlsx-Remaining_Robust_NMFs-CPC_05_r_rank2-12_run9_2

Genes (48): ARMC3, C6orf118, CAPS, CC2D2A, CDT1, CEP128, CEP41, CFAP100, CFAP43, CFAP45, CFAP46, CFAP54, CFAP99, CIMAP3, CNTRL, DNAAF11, DNAAF3, DNAH6, DNAH7, DNAI1, DNALI1, DRC1, DRC9, EFHC1, FAM47E, FANK1, FOXJ1, HELLS, HYDIN, IQCC, IQUB, LRRIQ1, MAPK15, ODAD1, ODAD4, RSPH1, SPAG8, SPATA18, SPEF2, TEKT2, TMEM231, TNNI3, TP73, TPPP3, UBXN11, VWA3A, WDR97, ZMYND10
Column: 13073_2026_1814_MOESM3_ESM.xlsx-Robust_NMF_Programs-CPC_05_r_rank2-12_run10_2

Genes (50): ALAS1, ANKRD1, ASTL, ATF3, BAG3, BID, BTBD9, CCDC121, CCN1, CRYAB, DNAJB1, DNAJB4, DUSP2, EPPK1, FERMT3, FOS, FOSB, GADD45B, GPN1, HSP90AA1, HSPA1A, HSPA1B, HSPA4L, HSPA6, HSPB1, HSPB8, HSPD1, HSPE1, HSPH1, JUN, KLF6, LAG3, LENG1, MBOAT7, MCL1, MIDEAS, MKNK2, MOB4, NHLH1, NR4A1, PPP1R15A, PRNP, SERPINH1, SPMIP1, TACC3, THOC6, TUFT1, UBC, ZC3H12A, ZFAND2A
Column: 13073_2026_1814_MOESM3_ESM.xlsx-Robust_NMF_Programs-CPC_05_r_rank2-12_run12_7

Genes (50): ABL2, ACHE, ACTN1, ADGRG1, AHNAK2, AKAP12, AMTN, BPGM, C3orf52, CALD1, CDKN2B, COL1A1, COL5A1, CPA4, CREB5, CRLF1, CTHRC1, DIO2, DMRTA1, ENAH, GPRC5A, HDAC7, HDAC9, HPS4, IL32, KCP, KRT80, MAFK, MFAP4, MFGE8, MYH9, NES, ODAM, PDLIM1, PDLIM3, PHLDA3, PHLDB2, PMEPA1, RBPMS, S100A10, S100A2, S100A4, S100A6, SERPINA1, SERPINE1, SRPX2, TAGLN, THBS3, TYMP, UNC13D
Column: 13073_2026_1814_MOESM3_ESM.xlsx-Robust_NMF_Programs-CPC_05_r_rank2-12_run12_8

Genes (50): APOE, BEX3, BGN, CA2, CCDC85B, CLU, CST3, DKK3, ECEL1, EPHX1, FBLN1, FBXO2, FZD8, GPX3, GRN, IFI27, IFI6, IGFBP2, IGFBP4, IGFBP7, IRF2BPL, ITM2B, ITM2C, KCNJ13, KCTD12, LBH, LGALS3BP, LY6E, MARCKSL1, NOG, NPC2, PCP4, PCSK1N, PEG10, PLAC9, PLEKHB1, RBP1, SERPINF1, SFRP5, SHISA5, SLC40A1, SOSTDC1, TIMP3, TMEM176A, TMEM176B, TMSB10, TRIM8, TSPAN6, TTR, WFIKKN2
Column: 13073_2026_1814_MOESM3_ESM.xlsx-Robust_NMF_Programs-CPC_05_r_rank2-12_run12_9

Genes (50): ABCA5, ACBD5, ADAMTSL4, ADRA2C, AKR1E2, B4GALT1, BEST1, BMP7, CACNA1C, CCDC136, CDH3, CDHR1, CDHR5, CPXM2, DGKE, DNM1, DR1, EFR3B, ERMN, FAM161A, GOLGA7B, HGD, INPP5K, ITGB8, KAT7, KLK11, MYO5C, MYRF, NAV3, PDE6B, PLAC9, PLEKHB1, PLEKHH1, PRKCQ, RDH5, RGL1, RGR, RPE65, SERPINF1, SFRP5, SLC16A8, SLC22A8, SLC4A5, SLC6A13, SLCO1A2, SMC6, STRIP2, TSKU, TSPAN15, UACA
Column: 13073_2026_1814_MOESM3_ESM.xlsx-Robust_NMF_Programs-CPC_06_p_rank2-11_run7_1; 13073_2026_1814_MOESM3_ESM.xlsx-Remaining_Robust_NMFs-CPC_06_p_rank2-11_run7_1

Genes (50): ACTN1, AHNAK, AHNAK2, ANKRD37, ATF3, BPIFB4, CALD1, CCN1, CEBPB, CFB, CHI3L1, CLEC19A, CP, CRYAB, DCN, EFEMP1, ERRFI1, FHL2, FOSL2, FRZB, GADD45B, GPRC5A, HTRA1, LEFTY2, LMNA, LTBP3, LYPD2, MAFF, MFAP4, MYOF, NUPR1, PALLD, PENK, PHLDA1, PMEPA1, PRSS12, RASGEF1A, RUNX1, S100A6, SCX, SERPINA1, STK38L, TAGLN, TGFB3, TM4SF1, TNFRSF12A, VIM, VMP1, YBX3, ZC3H12A
Column: 13073_2026_1814_MOESM3_ESM.xlsx-Robust_NMF_Programs-CPC_06_p_rank2-11_run7_5

Genes (50): ACTG1, ANXA2, APLP2, APOE, APP, ARL4C, B2M, BBLN, BEX3, CA2, CAVIN1, CAVIN2, CCDC85B, CCND1, CETN2, CKB, CPE, CXCL14, DUSP23, EIF4A3, FTH1, FTL, GCHFR, GPC3, H1-0, H1-10, HSPA2, ID1, IGFBP7, LGALS1, MARCKSL1, MID1IP1, MLLT11, MTLN, NPC2, PCP4, PFDN2, PHLDA3, PHPT1, POLR2L, RAP2A, RBP1, RHOD, S100A13, SOSTDC1, SPARC, TMSB10, TMSB4X, TSPAN7, TUBA1B
Column: 13073_2026_1814_MOESM3_ESM.xlsx-Robust_NMF_Programs-CPC_06_p_rank2-11_run9_8; 13073_2026_1814_MOESM3_ESM.xlsx-Remaining_Robust_NMFs-CPC_06_p_rank2-11_run9_8

Genes (50): APOE, C11orf96, C1QA, C1QB, C1QC, C3, CAPG, CCDC85B, CD14, CD163, CD68, CD74, CEBPD, COL3A1, CTSZ, CYBA, DUSP23, ELN, FCGR3A, FN1, HCLS1, IER3, LAPTM5, LGALS3BP, LMNA, LTBP3, MT-ATP6, MT-CO2, MT-CO3, MT-CYB, MT-ND1, MT-ND2, MT-ND3, MT-ND4, MT-ND4L, MT-ND5, MT-ND6, OPTN, PCSK1N, PFDN2, RGS1, SPI1, SPP1, SRGN, TMSB10, TMSB4X, TPM2, TREM2, TSC22D3, TYROBP
Column: 13073_2026_1814_MOESM3_ESM.xlsx-Robust_NMF_Programs-CPC_06_p_rank2-11_run10_5

Genes (50): ABCC5, ARID5A, ASPH, ATOSA, BCL6, CACNB4, CAPN13, CCDC50, CCNL1, CHST11, CPAMD8, DNAJB1, FOS, FRMPD3, GCNT2, GPR155, IFRD1, ITGA7, LGI1, LIFR, LONRF2, MAP3K8, MCF2L, MCL1, MICAL2, MIOS, MROH7, NAA25, NABP1, NEDD9, NR4A1, NR4A3, NRP1, NWD1, PALD1, PCSK6, PER1, PLCH2, PPP1R12B, PTK2B, PTP4A3, RGS11, RGS2, RYR3, SCNN1A, SOCS3, SYNE1, TRMT9B, ZBTB16, ZFP36
Column: 13073_2026_1814_MOESM3_ESM.xlsx-Robust_NMF_Programs-CPC_06_p_rank2-11_run10_8; 13073_2026_1814_MOESM3_ESM.xlsx-Remaining_Robust_NMFs-CPC_06_p_rank2-11_run10_8

Genes (49): ARMC3, ATP13A4, ATRNL1, C6orf118, CCDC40, CDH23, CEP44, CFAP43, CFAP45, CFAP54, CFAP70, CFAP73, CFAP91, CFAP96, CIMAP3, COL22A1, COL9A2, DAW1, DDIT4, DNAH7, DOC2A, DOCK3, FGFR2, H2BC21, HTR2C, HYDIN, IL13RA2, KCNC3, KCNH5, KIAA0408, LRP1B, MAPK15, MTCL3, NTNG1, ODAD1, PDGFRA, PRAME, REC8, SLC38A11, SPAG17, SPAG8, SYT10, TEX9, THBS3, TLL1, TRO, ULK4, UNC80, VWA3A
Column: 13073_2026_1814_MOESM3_ESM.xlsx-Robust_NMF_Programs-CPC_06_p_rank2-11_run10_9

Genes (50): ADAMTS1, ATF3, BAG3, BHLHE40, BTG2, CCN1, CCN2, CSRNP1, DDIT3, DNAJB1, DUSP5, EGR1, EGR2, EGR3, ERRFI1, FOS, FOSB, GADD45B, GEM, HMOX1, HSP90AA1, HSPA1A, HSPA1B, HSPA6, HSPB1, HSPD1, HSPE1, HSPH1, IFRD1, JUN, JUNB, MAFF, MAP2K3, MAT2A, MCL1, MIDN, MYOF, NAB2, NR4A1, PPP1R15A, SERPINH1, SLC30A10, SPOCD1, SQSTM1, THOC6, TNFRSF12A, UAP1, UBC, ZC3H12A, ZFP36
Column: 13073_2026_1814_MOESM3_ESM.xlsx-Robust_NMF_Programs-CPC_06_p_rank2-11_run11_1

Genes (50): ABCC9, ACBD5, ADCY1, APLP2, ATP1A3, B4GALT1, BCO1, BMP2, CA2, CDHR5, CHRNA7, CTSB, DHRS3, DNER, DR1, ECEL1, GLUL, GNB3, GRK1, GRP, HMGCS2, IGSF21, INSIG1, KIF21B, LBH, LNX1, MFRP, MLLT11, MSMO1, NELL2, NOG, PARM1, PCDH18, PEA15, PKDCC, PLBD1, PLPP3, RD3, SLC1A7, SLC35F5, SLC3A1, SLC5A9, SOSTDC1, SPTLC3, STX3, STXBP6, TMEM116, TPD52, TXNIP, WSCD2
Column: 13073_2026_1814_MOESM3_ESM.xlsx-Robust_NMF_Programs-CPC_06_p_rank2-11_run11_4; 13073_2026_1814_MOESM3_ESM.xlsx-Remaining_Robust_NMFs-CPC_06_p_rank2-11_run11_4

Genes (50): CCNB1, CDC25B, CDK1, CENPF, CENPI, CENPM, CENPU, CHTF18, CKS2, DIAPH3, DTL, E2F1, EZH2, FANCA, FANCI, FSCN1, H1-2, H1-3, H1-5, H4C3, HELLS, HES6, HMGB2, INCENP, KIF11, KIF20B, KIF22, KIF23, KNSTRN, KNTC1, MAD2L1, MCM2, MCM4, MXD3, NCAPD2, NDE1, NUSAP1, ORC6, PCLAF, PHF19, PRC1, PTTG1, RFC3, SMC4, TACC3, TIMELESS, TYMS, UBE2C, ZGRF1, ZWINT
Column: 13073_2026_1814_MOESM3_ESM.xlsx-Robust_NMF_Programs-CPC_06_p_rank2-11_run11_7

Genes (50): AIFM3, APLP2, APOE, AQP1, BEST1, CA12, CA2, CDH3, CDHR5, CKB, CRABP2, CST3, CTSD, DNER, DUSP6, ERMN, FAM13A, FREM2, GADD45A, GDF11, GLUL, GMCL1, GNB3, HEXIM1, INPP5K, KCNJ13, LBH, MID1IP1, MLLT11, MOSPD1, PARM1, PCDH18, PCP4, PLTP, PPP1R1B, PSAP, RBP1, RDH10, RDH5, RPE65, SERPINF1, SFRP5, SLC16A1, SLC2A1, SLC39A12, SLC3A2, SLC7A1, SOSTDC1, TXNRD1, UCHL1
Column: 13073_2026_1814_MOESM3_ESM.xlsx-Robust_NMF_Programs-CPC_06_r_rank2-12_run3_3

Genes (50): AAAS, ACADVL, ACOT11, ANKRD10, CCNL2, CDK5RAP3, CHD2, CSAD, DDX5, EFHC1, FOS, FYB2, HECTD4, INTS11, ITGA7, KHDC4, LAMA5, LAMB1, LENG8, LUC7L3, MDM4, METTL17, MROH7, MTG1, MYEF2, NKTR, NRBP2, OBSCN, PABPC1L, PHC1, PILRB, PLCB4, PNISR, PNN, RBM25, RNF212, SAMD11, SLC25A29, SLC38A11, SLC7A6, SRSF5, STX16, TIA1, TRPM3, TRPM7, TSPOAP1, TTLL3, WHRN, WSB1, ZRANB2
Column: 13073_2026_1814_MOESM3_ESM.xlsx-Robust_NMF_Programs-CPC_06_r_rank2-12_run4_4

Genes (50): ACTN1, AHNAK2, AMTN, ANXA2, BPIFB4, CALD1, CAVIN1, CCN1, CCN2, CDKN2B, CRYAB, CST6, CTHRC1, DRAM1, EDN2, EFEMP1, ENAH, FBN1, FSTL3, FZD8, GPRC5A, HSPG2, IGF1, ITGA3, KRT80, LOX, LOXL1, LOXL4, LRRN1, LTBP2, LTBP3, LTBP4, MFAP4, MFGE8, NES, NRP2, PALLD, PLPP4, PMEPA1, PRSS12, SERPINA1, SPARC, STK38L, SULT1C4, TAGLN, TGFB2, TGFB3, TM4SF1, TNFRSF12A, VIM
Column: 13073_2026_1814_MOESM3_ESM.xlsx-Robust_NMF_Programs-CPC_06_r_rank2-12_run5_2

Genes (50): ACTB, ADAP2, AIF1, ALOX5AP, APOE, ARHGDIB, C1QA, C1QB, C1QC, C3, CAPG, CD163, CD68, CD74, CEBPD, CNDP2, CORO1A, CTSZ, CYBA, CYBB, FCGR3A, FTH1, FTL, GPR34, HCLS1, HMOX1, IFI16, KCTD12, LAPTM5, LSP1, LYZ, MAFB, MS4A6A, MS4A7, MSR1, MT-ND3, RGS1, RNASE1, S100A9, SLCO2B1, SPI1, SPP1, SRGN, TLR2, TMSB10, TMSB4X, TREM2, TXNIP, TYROBP, VSIG4
Column: 13073_2026_1814_MOESM3_ESM.xlsx-Robust_NMF_Programs-CPC_06_r_rank2-12_run10_2

Genes (50): ASPN, BGN, CDH11, CFH, CLEC11A, COL11A1, COL12A1, COL1A1, COL1A2, COL3A1, COL4A1, COL4A2, COL5A2, COL6A3, COL8A1, CYP1B1, DCN, EGFL7, ENG, FN1, GFAP, ISLR, ITGBL1, LUM, MGP, MMP2, MT2A, NID1, NNMT, OGN, OLFML3, PCDHB2, PDLIM2, PECAM1, PENK, PHF19, PLVAP, POSTN, PRELP, PSMG3, PTN, RGS5, SFRP2, STC1, TGFBR2, THBS2, TINAGL1, VCAN, VIM, VWF
Column: 13073_2026_1814_MOESM3_ESM.xlsx-Robust_NMF_Programs-CPC_06_r_rank2-12_run10_3; 13073_2026_1814_MOESM3_ESM.xlsx-Remaining_Robust_NMFs-CPC_06_r_rank2-12_run10_3

Genes (50): APLP2, APP, AQP1, C1R, C1S, CLGN, CLU, CP, CPVL, CRIM1, CTSB, CTSD, CTSV, DKK3, EFEMP1, ENPP2, FBLN1, FREM2, FRZB, GNS, GPC3, GPNMB, GRN, HSP90B1, HSPA5, IGFBP7, ITGAV, LAMP2, LEFTY2, LGALS3BP, LYPD2, MFGE8, MMP14, MRC2, NID2, NPC2, NRP2, P4HA2, PLTP, PSAP, SERPINA3, SERPINA5, SERPINF1, SFRP1, SLC16A1, SLC2A12, SLC39A12, SMOC2, SULF1, TIMP3
Column: 13073_2026_1814_MOESM3_ESM.xlsx-Robust_NMF_Programs-CPC_06_r_rank2-12_run10_10

Genes (50): ADAM28, ADAMTS1, AP3B2, ATRNL1, B4GALT6, BCAM, C14orf180, C1R, CAPN13, CAPS, CCKAR, CDH2, CENPO, CLDN1, COL17A1, CP, ETS2, F2R, FBLN1, GPC1, GPC3, GPRC5B, HRK, HS6ST1, HVCN1, IGFBP2, ITGA3, ITGB4, JAG2, LRP4, MMP14, PCSK1N, PCSK6, PLXNA2, PODN, PRND, PRNP, PROM1, RGS2, RND3, SAT1, SATB2, SCNN1A, SERPINA3, SLC16A9, SLC23A2, SLC40A1, SLC6A15, SOCS3, SULF1
Column: 13073_2026_1814_MOESM3_ESM.xlsx-Robust_NMF_Programs-CPC_06_r_rank2-12_run11_8; 13073_2026_1814_MOESM3_ESM.xlsx-Remaining_Robust_NMFs-CPC_06_r_rank2-12_run11_8

Genes (50): AKNA, ARMC3, C6orf118, CAPN13, CCDC40, CEP44, CFAP43, CFAP44, CFAP45, CFAP46, CFAP47, CFAP54, CFAP70, CFAP73, COL9A1, DNAH7, DOC2A, DOCK5, DYNLT2B, EFHC1, ENKUR, FANK1, GPR162, H2BC26, HYDIN, INTU, KIAA0408, MAPK10, MAPK15, NPHP1, PIDD1, PRRT2, RHPN1, SAXO2, SEMA6C, SPAG17, SYNE1, SYNE3, SYNGAP1, TEKT2, TNIK, TOGARAM2, TRPS1, TSPOAP1, TTLL9, UBXN11, ULK4, VWA3A, ZBBX, ZBTB16
Column: 13073_2026_1814_MOESM3_ESM.xlsx-Robust_NMF_Programs-CPC_06_r_rank2-12_run11_10

Genes (50): AMOTL2, ANXA1, ANXA2, ATF3, CALD1, CCN1, CCN2, CCND2, CDKN2B, CLDN4, COL1A1, CRYAB, DUSP1, ELF3, EPS8L2, GADD45A, GDF15, GPRC5A, HSPA1A, HSPB1, HSPB8, IER3, IGFBP5, ITGA3, ITGB6, KRT17, KRT80, LMNA, MACC1, MAFK, NT5DC3, PDGFB, PHLDB2, PIM1, PMAIP1, PXDN, RND3, S100A10, SAT1, SKIL, SLC2A1, SOX4, SULF2, TACSTD2, TAGLN, THBS1, TPM1, TRIM16, VMP1, ZFP36L1
Column: 13073_2026_1814_MOESM3_ESM.xlsx-Robust_NMF_Programs-CPC_07_rank2-12_run3_2

Genes (49): ALYREF, BIRC5, BUB1, CCNB1, CENPF, CKAP2L, CRABP2, EME1, EZH2, FANCI, FN1, H1-2, H1-3, H1-5, HJURP, HMMR, IGFBP7, INCENP, ISG15, KIF18B, KIF20A, KIF23, KIF4A, KIFC1, KNSTRN, KPNA2, LLGL1, MCM4, MDK, MKI67, MTHFD2, MYBL2, NCAPD3, NUSAP1, OIP5, PCLAF, PLK1, POLA1, PRC1, PTTG1, SPAG5, SSR3, TICRR, TK1, TONSL, TOP2A, TPX2, UBE2C, UHRF1
Column: 13073_2026_1814_MOESM3_ESM.xlsx-Robust_NMF_Programs-CPC_07_rank2-12_run9_3

Genes (50): ALDH1A3, APOE, AQP1, AZGP1, CA2, CD9, CEMIP, CHCHD2, CHGB, CLDN6, CLU, CP, CRABP2, CTSB, CTSV, DHRS3, DKK3, DNER, FAM107A, FBN2, FN3K, FTL, GLUL, GSC, IFI27, IFI6, IGFBP7, ITGB5, LAMB1, LGALS3BP, MARCKSL1, MDK, MEST, OC90, PCSK1N, PDGFRB, PGRMC1, PLXNA4, PSAP, RDH10, RNASE1, S100A1, SCAF4, SERPINA3, SERPINE2, TF, TIMP1, TMSB10, TMSB4X, VIM
Column: 13073_2026_1814_MOESM3_ESM.xlsx-Robust_NMF_Programs-CPC_07_rank2-12_run10_3

Genes (50): AIFM3, APLP2, APP, AQP1, ATP1A3, CA2, CA4, CDHR1, CELF3, CKB, CLU, CNN3, CPLX3, CRABP2, CST3, DHCR24, ECEL1, FADS2, FASN, FTH1, GABRG2, GNB3, HMGCS1, HSPB8, INSIG1, KCNJ13, KIF5C, MAP1B, MSMO1, MT-ND1, NFE2L1, NID2, PCP4, PEBP1, PSAP, PTP4A3, RAB11FIP2, RBP1, SCD, SELENOW, SERPINF1, SFRP5, SLC13A4, SPON2, SULF1, TIMP3, TMCC2, TPD52L1, TXNIP, WLS
Column: 13073_2026_1814_MOESM3_ESM.xlsx-Robust_NMF_Programs-CPC_08_rank2-12_run4_1

Genes (50): ACOT11, ADAMTS17, ADPRS, AHDC1, C12orf57, CCNL2, CFAP157, CFAP43, CFAP54, CHD2, COL18A1, COL27A1, COL4A5, COL5A3, COL6A1, COL9A2, COL9A3, CROCC, CSAD, CTSK, EFS, FGFR2, INF2, ITGA7, LAMA5, LAMB1, LENG8, LUC7L3, MAPK15, MROH7, OBSCN, OBSL1, PDLIM7, PHC1, PILRB, PLXNB1, RGL3, RHPN1, RPGR, SHC1, SLC7A6, SYNGAP1, TARBP1, TEKT2, TNFRSF25, TTC4, VPS13B, WHRN, WSB1, ZBTB9
Column: 13073_2026_1814_MOESM3_ESM.xlsx-Robust_NMF_Programs-CPC_08_rank2-12_run4_2

Genes (50): A2M, APOE, ARRDC4, C1QA, C1QB, C1QC, C3, CD14, CD163, CD68, CD74, CGNL1, COL4A2, CSF1R, CTSB, CTSZ, CYBB, FCGBP, GFAP, GPR34, GSN, HCLS1, KCTD12, KIF1C, LAPTM5, LGALS1, MT-CO2, MT-CO3, MT-CYB, MT-ND1, MT-ND3, MT-ND4, MT-ND5, MT-ND6, NUDT16, PINK1, PLXND1, PURA, RAB13, RNASE1, SPI1, SPP1, SRGN, STAB1, TMSB10, TMSB4X, TYROBP, VIM, WIPF1, ZEB1
Column: 13073_2026_1814_MOESM3_ESM.xlsx-Robust_NMF_Programs-CPC_08_rank2-12_run7_2

Genes (50): ABCC5, ADAMTS1, ANKRD37, BHLHE40, BTG2, CCN1, CCN2, CDKN2B, CEBPD, CHST11, DUSP1, EDN2, EGR1, ERRFI1, ETS2, F3, FOS, FOSB, FOSL2, GADD45A, GADD45B, ID1, IER2, IER3, IER5L, JUN, JUNB, KLF10, KLF6, LDLR, LMNA, MAFF, MAP2K3, MCL1, NAB2, NPTXR, NR4A1, PHLDA1, RGS16, S100A6, SERPINA3, SLC30A10, SOCS3, SPOCD1, SQSTM1, TNFRSF12A, TNFRSF1A, ZC3H12A, ZFP36, ZYX
Column: 13073_2026_1814_MOESM3_ESM.xlsx-Robust_NMF_Programs-CPC_08_rank2-12_run8_2

Paper: PMC13737775 (part 3 of 5)
